Source: Rummagene, which extracts columns of genes from supplementary tables. Genes are given as human symbols even where the study used another organism, and not in the table's order.

Genes (214): ABRAXAS1 ALKBH2 ALKBH3 APEX1 APEX2 APLF APTX ATM ATR ATRIP ATRX BARD1 BLM BRCA1 BRCA2 BRIP1 CCNH CDK7 CETN2 CHAF1A CHEK1 CHEK2 CLK2 DCLRE1A DCLRE1B DCLRE1C DDB1 DDB2 DMC1 DNA2 DNPH1 DNTT DUT EME1 EME2 ENDOV ERCC1 ERCC2 ERCC3 ERCC4 ERCC5 ERCC6 ERCC8 EXO1 EXO5 FAAP100 FAAP20 FAAP24 FAN1 FANCA FANCB FANCC FANCD2 FANCE FANCF FANCG FANCI FANCL FANCM FEN1 GEN1 GTF2E2 GTF2H1 GTF2H2 GTF2H3 GTF2H4 GTF2H5 H2AX HELQ HERC2 HFM1 HMCES HUS1 LIG1 LIG3 LIG4 MAD2L2 MBD4 MDC1 MGMT MLH1 MLH3 MMS19 MNAT1 MPG MPLKIP MRE11 MSH2 MSH3 MSH4 MSH5 MSH6 MUS81 MUTYH NABP2 NBN NEIL1 NEIL2 NEIL3 NHEJ1 NTHL1 NUDT1 NUDT15 NUDT18 OGG1 PALB2 PARG PARK7 PARP1 PARP2 PARP3 PARPBP PAXIP1 PCNA PDS5B PER1 PMS1 PMS2 PNKP POLA1 POLB POLD1 POLD2 POLD3 POLD4 POLE POLE2 POLE3 POLE4 POLG POLH POLI POLK POLL POLM POLN POLQ PRIMPOL PRKDC PRPF19 RAD1 RAD17 RAD18 RAD23A RAD23B RAD50 RAD51 RAD51B RAD51C RAD51D RAD52 RAD54B RAD54L RAD9A RBBP8 RDM1 RECQL RECQL4 RECQL5 REV1 REV3L RIF1 RMI1 RNF168 RNF4 RNF8 RPA1 RPA2 RPA3 RPA4 RRM2B SEM1 SETMAR SHLD1 SHLD2 SHLD3 SHPRH SLX1A SLX1B SLX4 SMUG1 SPIDR SPO11 SPRTN SWI5 SWSAP1 TDG TDP1 TDP2 TOP3A TOPBP1 TP53 TREX1 TREX2 UBE2A UBE2B UBE2N UBE2T UBE2V2 UNG USP1 UVSSA WDR48 WRN XAB2 XPA XPC XRCC1 XRCC2 XRCC3 XRCC4 XRCC5 XRCC6 ZSWIM7
Column: ADVS-11-2309752.nxml-Table_1-DNA_repair_35

Paper: PMC11481374
